Gene lists read by software from the paper's tables and supplementary files (Rummagene). Names were converted to human gene symbols, whatever the organism studied; row order is not kept.

Genes (13): ACAD9, COX10, COX6A2, MT-CO1, MT-CO2, MT-CO3, MT-CYB, MT-ND1, MT-ND2, MT-ND4, MT-ND5, MT-ND6, TMEM126B
Column: jcm-11-00632.nxml--Genes
Caption: mtDNA gene coding for CI subunit is documented to be potentially involved in PMM (**Table 3**)  Examples of genetic alterations of isolated MRC Complex I to V deficiency with a predominant muscular involvement phenotype (or isolated mitochondrial myopathy)MT-ND1MT-ND2MT-ND4MT-ND5MT-ND6TMEM126BACAD91 frame shift, 1 nonsense,7 splice sites and 1 initiation codonMT-CYBm.15168G>A (pTrp141 *);m.15723G>A (pTrp326 *);m.14846G>A (pGly34Ser);m.15498_15521delMT-CO1MT-CO2MT-CO3COX6A2COX10

Paper: PMC8836969
